Paper: PMC12405564
Source: Rummagene, which extracts columns of genes from supplementary tables. Genes are given as human symbols even where the study used another organism, and not in the table's order.

Column: 41467_2025_63591_MOESM1_ESM.pdf-9-Unnamed_2
Genes (21): ACADL, ACADM, ACADVL, ACOX3, ACSL3, ACSL6, ADH7, ADHFE1, ALDH1A3, ALDH2, ALDH3A1, ALDH3A2, ALDH9A1, CPT1A, CPT2, ECHS1, GCDH, HADH, HADHA, HADHB, HSD17B4
